Paper: PMC13560909
Gene lists read by software from the paper's tables and supplementary files (Rummagene). Names were converted to human gene symbols, whatever the organism studied; row order is not kept.

Column: v2.xml-Table_1-Level
Genes (8): C2, C3, C4A, C5, C6, C7, CD1A, CD4
